Source: Rummagene, which extracts columns of genes from supplementary tables. Genes are given as human symbols even where the study used another organism, and not in the table's order.

Genes (11): IMMT, ATP5ME, APOOL, NDUFA10, CHCHD6, ATP5F1B, SDHA, MICOS10, MT-CO1, LETM1, CHCHD3
Column: EMBJ-39-e104105.nxml--Epitope
Caption: For an overview on antibodies used, see Table **4**  Antibodies used for Western blot analysisMic10Mic13Mic19Mic25Mic26Mic27Mic60ATPBATP5BATP5AATP5MEOPA1 (D7C1A)DRP1MFN1 (D6E2S)MFN2 (D2D10)RIESKECOX1LETM1SDHANDUFA10

Paper: PMC7361284
